Gene lists read by software from the paper's tables and supplementary files (Rummagene). Names were converted to human gene symbols, whatever the organism studied; row order is not kept.

Genes (5): ACE, CLPTM1, CLU, EXOC3L2, PTK2B
Column: ALZ-21-e70452-s002.xlsx-Table_S36-Unnamed_10

Genes (6): BIN1, CLPTM1, CLU, PTK2B, STAG3, ZCWPW1
Column: ALZ-21-e70452-s002.xlsx-Table_S37-Unnamed_10

Genes (7): CLU, DGKQ, MADD, PICALM, PTK2B, SPI1, ZCWPW1
Column: ALZ-21-e70452-s002.xlsx-Table_S38-Unnamed_10

Genes (6): BIN1, CLU, DGKQ, LRCH4, NYAP1, PTK2B
Column: ALZ-21-e70452-s002.xlsx-Table_S39-Unnamed_10

Genes (9): AGFG2, BIN1, CLPTM1, DGKQ, EXOC3L2, KLF16, NYAP1, PILRA, PTK2B
Column: ALZ-21-e70452-s002.xlsx-Table_S41-Unnamed_10

Genes (18): ABCA7, AGFG2, BIN1, CLASRP, CLPTM1, CLU, DGKQ, EXOC3L2, INO80E, KLF16, NECTIN2, NYAP1, PICALM, REXO1, SLC24A4, SPI1, TAOK2, ZFP3
Column: ALZ-21-e70452-s002.xlsx-Table_S42-Unnamed_10

Genes (20): ABCA7, BIN1, CLPTM1, CLU, DGKQ, EXOC3L2, KLF16, LRCH4, NYAP1, PICALM, PILRA, PTK2B, REXO1, SLC24A4, SORL1, SPI1, STAG3, TAOK2, TSPAN14, ZCWPW1
Column: ALZ-21-e70452-s002.xlsx-Table_S43-Unnamed_10

Genes (20): ACE, ADAMTS4, AGFG2, BIN1, CHRNA2, CLPTM1, CLU, DGKQ, EXOC3L2, KANSL1, NECTIN2, NYAP1, PICALM, PILRA, PTK2B, RABEP1, REXO1, SPI1, TAOK2, TSPAN14
Column: ALZ-21-e70452-s002.xlsx-Table_S44-Unnamed_10

Genes (30): ABCA7, AGFG2, ALDOA, ARHGAP45, ASPHD1, BIN1, CELF1, CLPTM1, CLU, DGKQ, EXOC3L2, FERMT2, GRIN3B, HSPA1B, KCTD13, KLF16, LRCH4, MARK4, NECTIN2, NYAP1, PICALM, PILRA, PTK2B, SPI1, STAG3, TAOK2, TMEM259, TSC22D4, TSPAN14, ZCWPW1
Column: ALZ-21-e70452-s002.xlsx-Table_S45-Table_S45_List_of_key_biological_functions_and_related_disorders_linked_to_presented_genes

Paper: PMC12238832 (part 11 of 11)
